Paper: PMC11024589
Source: Rummagene, which extracts columns of genes from supplementary tables. Genes are given as human symbols even where the study used another organism, and not in the table's order.

Column: sj-docx-1-sci-10.1177_00368504241244666.docx-0-Name
Genes (15): HBA1 CHAD LOX SPARC F2 CTSG SERPINF1 GAPDH COL1A2 AHSG MGP ADPGK PRTN3 S100A9 FTL

Column: sj-docx-1-sci-10.1177_00368504241244666.docx-1-LOXL2
Genes (38): COL11A1 PROC QSOX1 MATN1 ENPP1 CCDC80 CFHR2 TNXB TF THBS2 TFPI2 FN1 IGFBP5 C3 CLEC3B APOA2 RNASET2 POSTN MELTF SOD3 COL12A1 LAMB2 SFRP1 PCOLCE ACTN1 HTRA1 MFGE8 HMGB2 APOA4 COL8A1 TNN AEBP1 HSD17B12 ACAN EFEMP2 NID2 BMP3 CNMD

Column: sj-docx-1-sci-10.1177_00368504241244666.docx-2-NID1
Genes (43): NDNF COL5A2 HAPLN1 PODN CTSK OGN LAMA5 COL5A3 ITIH6 MMP9 VTN LAMA3 COL6A1 SERPINE1 FETUB ALPL COL6A2 APOC2 PDGFRL APOB MMP13 PROZ COL6A3 APOM PROS1 GAS6 F7 SPP1 C5 CCL25 LTBP3 HABP2 COL16A1 SFRP5 THBS3 NUCB1 FMOD METRNL CILP COL21A1 CILP2 APOA1 C2

Column: sj-docx-1-sci-10.1177_00368504241244666.docx-3-PRELP
Genes (44): BMP1 LUM MYOC HSPG2 TIMP2 COL9A2 CFB SERPINA1 KNG1 LYZ ANGPTL1 CPZ MATN4 TGFB2 COL11A2 MATN3 CCN2 OLFML3 KERA BMPER DPT TGFBI APOE SERPINF2 THBS4 HTRA3 SPON1 ESM1 COL14A1 FLNA FNDC1 FBN1 AGRN ECM2 DCN PCOLCE2 LAMA4 TINAGL1 CFI MSTN LRRC17 TCN2 CRTAP LAMC1

Column: sj-docx-1-sci-10.1177_00368504241244666.docx-4-SERPINA10
Genes (42): A2M PON2 CTNNB1 COL18A1 PRDX4 FBLN1 COL3A1 ITM2B CTHRC1 ITGA5 RAC1 SERPINB5 FGB OLR1 ZYX ANXA5 SERPINE2 MDK CLU CAPNS1 TTR FERMT2 CD44 CAPN1 CAPN2 HSPA8 VCAN MMP2 RBP4 CALU FGG ITGAV ITGB1 APP FGA FRZB GSN TGFB3 LCP1 FST CAPG PLG
